Paper: PMC4795744
Gene lists read by software from the paper's tables and supplementary files (Rummagene). Names were converted to human gene symbols, whatever the organism studied; row order is not kept.

Column: pone.0151480.s001.docx-0-GENE
Caption: TCGA database, in which these enzymes correlate with rpS6 at the mRNA expression level (**S1 Table**)  RPS6 correlations from the Cancer Genome Atlas AML samples.RpS6 phosphorylation is specifically associated with expression of NDUFS4, and UQCRH respiratory chain genes in vivo [53]. MTOR activation is associated with transcriptional activation of a wide range of genes, notably HIF1, PFPK and PDK1 (glycolysis), G6PD and RPIA (pentose phosphate pathway), MVK and SC5D (lipid and sterol biosynthesis, see additional reference). We determined the relationship between mRNA expression levels of rpS6 and these genes in the TCGA data of 200 AML samples. Only NDUFS4, and UQCRH were in the top 1% of genes associated with RPS6 (datasets available via cbioportal.org, refs [50, 51].(DOCX)  Click here for additional data file
Genes (9): PDK1, UQCRH, RPIA, MVK, NDUFS4, HIF1A, PFKP, SC5D, G6PD
